Gene lists read by software from the paper's tables and supplementary files (Rummagene). Names were converted to human gene symbols, whatever the organism studied; row order is not kept.

Genes (1961): PFDN4, TGFBRAP1, MYL6, SRM, CDK5RAP3, ADD3, ATL2, C19orf53, SMARCA2, DUS1L, SPRYD4, SLC38A1, CXADR, ALCAM, KRR1, NDFIP2, NPM3, PLS1, RPL27A, BORCS5, GEMIN6, PAWR, ACP2, DOCK5, ITGA3, MED22, MRPS17, ATAD3B, OXR1, UTRN, ASAP2, BCAT2, ZNFX1, LSM7, PLA2G15, EMC7, LSM14A, ANK3, STXBP3, MOCS2, CKAP2L, RPL19, UQCC6, MEAK7, RTN2, RPS9, AMMECR1, URGCP, MRPS30, SECISBP2L, RBP1, GSK3B, MICALL1, TMED5, CUTC, RAB3A, GEMIN5, IGF1R, SLC7A11, PTPN1, HDGF, BICD1, HBA1, HSPA2, NDUFB1, GOLGA4, REEP3, TTC7A, RBMS2, DNAJC1, RALGPS2, JADE2, PEAK1, ENY2, CUL7, CCDC90B, FAM120B, CD82, SINHCAF, ACOT8, HDDC3, DHODH, DIAPH3, NUB1, MRM1, RHOC, E2F6, ARHGAP45, TBCEL, UQCR10, RAB21, MTRR, SHMT2, NGRN, CTU1, SHTN1, CKMT1B, ELFN2, VCAN, ZNF185, WIPF2, MDM4, DAG1, CHST12, FHOD1, SLC4A2, NTSR1, RPL14, CA13, U2AF2, YRDC, PLXNA1, DCUN1D3, PARP9, POLE3, TUBB2A, ANKRD13A, BZW1, PAQR7, DCUN1D4, ZCCHC3, EIF4A1, SLC25A12, HDAC2, RAB5A, PARVB, ZNF503, CRELD1, TXNL1, GNE, PLEC, RNF141, MROH1, CTSV, RPL10A, SDHB, RALB, HMGXB4, UCK2, TATDN3, CNKSR1, PARD6B, SLC2A1, ADIPOR1, RASSF2, TMEM242, EEF1B2, SLC2A8, L1CAM, PRCP, TMEM50B, ARL4C, DCLK2, CCDC186, SAMHD1, DHX34, GCAT, YBX3, GSTT2, HSPG2, CD99, MEX3C, OGFR, GNPTAB, QTRT2, TENT2, MLEC, PLK1, DBNL, RAPH1, SAMD1, LENG8, SSH2, MISP, MAP7D1, NISCH, RPLP1, IFT54, MRC2, SGMS1, EXOSC3, SET, CAV1, GLI2, SEMA7A, CAST, RAB3GAP2, RAB25, SLC20A1, TRIAP1, MFSD8, PTK7, DAP, BCL7B, NUCLEOLIN, TDRD7, SLC18B1, ITIH4, DRAM2, XYLT2, ZNRD2, NCOA4, KARS1, EBNA1BP2, MACF1, PSPH, TSC22D1, NDUFS3, ZC3HAV1L, F2, AKR1C3, STING1, LPP, BOD1L1, NPEPL1, LARS1, FNDC3B, NANS, MTM1, DSG2, GLS, PPID, ZNF830, NDUFC2, PPP1R12A, ZC3H8, KYAT3, HADHB, TBC1D13, MEX3D, SEC24D, DGLUCY, COA7, CCDC59, JOSD2, RPS2, ATG3, TPK1, SHC1, DGKA, PNPT1, TRAM1, NOP14, RPS19BP1, IRS2, SACM1L, RPS10, GPC1, STAU1, GORAB, SLFN5, PDK1, C6orf120, NAP1L1, NMD3, SPAG1, SERPINA5, MYH14, SYNE3, MYBBP1A, RGS3, TMOD3, RRP15, SPEN, OSBPL2, CEBPZ, SYNGR3, NT5C2, HABP4, RAB43, GLUL, CRYM, GTF3C2, RAP1B, TTI2, MED19, OAT, SAMD9, EI24, TBC1D10A, PFKL, ITSN1, THBS1, SMIM12, SACK1H, ACTN1, VWA3B, IQGAP1, TMOD1, GLT8D1, GULP1, TIMM8B, PRORP, TSTD2, ATP5F1A, ERBB2, ARFGEF1, TRMT5, ZKSCAN4, ERCC4, CRIM1, PTP4A2, DYM, OSBP, PSMG4, LMO7, HDIP1, WDR3, CDK6, RAB3B, ORMDL3, NOC4L, CHMP4C, EIF2B5, UBE2N, RUVBL1, FAM162A, SYNGR1, UTP18, SCPEP1, NCAPD2, HSPA13, PFDN2, GCA, PLD1, MYO5C, PSMB10, VAMP3, APP, TACSTD2, TWNK, ABCD1, MBNL2, SOAT1, RNF11, NME1-NME2, SNX16, PLCD1, MAK16, JPH1, SLC20A2, HSPA4, WDR43, METTL2B, MAN2B2, NADK2, SGPL1, PDCD11, CCDC51, EIF2AK3, MUL1, KNOP1, C1orf50, PIP4P2, CRLF1, MSN, LIPE, CCDC82, AKR1A1, KIF2A, C12orf57, PSRC1, LNPK, SNX25, ORC6, FBL, H1-4, ACTR1B, CD47, WDR25, DDX28, RPS17, NSD3, C1orf174, IGF2BP3, CENPS, NF2, BRMS1L, FHIT, CYP2S1, WASHC2C, CYBA, AAMP, AHNAK2, DTX3L, PDLIM7, CLN6, CTSD, CBX3, NDUFC1, IMP4, DDX47, BLTP1, RPL11, MRTFB, CARNMT1, OSBPL5, U2AF1, ASF1B, CDS2, TMEM43, DNASE2, GDA, CLPP, FERMT2, RAD23A, EIF5A2, API5, RPS25, LGALS3BP, ANKIB1, SERBP1, IFT27, SUMO2, PDLIM2, SOX13, CAD, SNRPF, NUMBL, FBXO2, SNU13, SH3GL1, SMAD2, ARL8A, LAMB3, TLCD1, PRKAG2, TSTD1, TMEM141, HMGN1, ZYX, SORBS3, RPL8, ME1, ALDOC, BCL2L12, CTNNAL1, MRPS18C, RBP7, MIPEP, NT5DC3, ZNF146, NEDD4L, FIS1, ITGA6, SORL1, EPPK1, VAMP8, FAM199X, PPP1R37, STEAP1, MRM3, MRPS15, RDH13, KIF21A, SETD7, P3H1, AMDHD2, PA2G4, GTPBP4, GOPC, PCBD1, PRPS1, SLC25A32, NPHP4, MELTF, GEMIN4, AASDHPPT, ROCK2, EPHX1, SLC25A19, AKAP17A, TRIM38, FAM111A, ANXA3, PALM, ACTN4, APLP2, MRTO4, APOO, FBXL17, UTP15, MLPH, UCHL5, NUCB2, TTLL12, DPYSL5, ESF1, MCCC1, ARMC10, FOXRED1, WDCP, PIP4K2A, MCM4, FEM1B, FKBP5, SURF6, POLR3D, FLG2, EREG, L3MBTL3, UBL5, OSMR, PLOD1, ATRN, LAMP1, PSMD11, DDX54, ESYT1, DCAF13, RPL15, ACSF2, SYNE2, SEC22B, ADAT2, HK2, MACROD1, LTO1, DPYSL2, ARHGAP35, PMPCB, MAPKAP1, CTTNBP2NL, ASMTL, RRBP1, STXBP1, NECTIN2, UBE2E1, RELCH, GPATCH4, MAT2A, NDFIP1, ZNF484, AGGF1, ABR, RPS19, DYNC1LI2, CBX2, YAE1, TAGLN, DCBLD2, NEBL, SLC35F6, RLIG1, REPIN1, SRPRA, SMC4, VANGL1, NCOR1, AFP, LYRM1, UTP6, ISOC1, IQGAP2, CDKN1A, KCTD9, TACC1, WDR62, SLF2, PHACTR4, DDX55, SGO2, PHB1, ALDH1B1, CKB, CPOX, RANGRF, B2M, ZDHHC20, HOXB9, FAM110C, ZCCHC7, ERAP1, UQCC4, AASS, STK10, SNRPE, LGALS3, CHCHD2, TNS4, PELP1, CCDC134, KRT8, CALB2, PABPC4, MBOAT2, TOM1L2, PRMT9, F5, CNIH4, RRP8, PCBP1, LANCL1, UBN2, LIN37, IBA57, GALNT5, TNFRSF12A, RWDD4, LIG1, NFIX, CEP57, NHLRC2, CENPF, SPRED1, COQ8A, TBC1D4, ALDH18A1, RBM28, NKRF, DPP8, CPNE2, RACK1, SPOP, GLIPR2, PACSIN1, PCBD2, EPDR1, RHEB, ATL3, AMN1, RNF213, DTWD1, CRYBG3, CTSZ, ANKZF1, NCAPG, CNN2, FLNC, EXTL3, C18orf21, SPECC1, PALS1, UBR4, PNP, DDX39A, PROM1, STARD13, RAP2A, TNFRSF10B, THEM4, WDR74, FARSB, GNAI1, UTP25, UBE2R2, PTPRG, ARFGEF3, PAICS, METTL17, PMPCA, HNRNPA1, TNFRSF18, GYG1, KIF4A, RPS6, GALT, ARMC8, PICK1, CHCHD4, HDDC2, TUFT1, ACBD7, ADIRF, JUNB, AK3, TGM2, TGFB1I1, NDUFAF4, SERPINB9, SEC14L2, CMTM7, MPP2, CD63, FNBP1, DUSP6, PNO1, CHST14, PDLIM5, CNN3, SPTBN1, ZNHIT2, DCP2, CCND1, NHS, FUCA2, RCC2, STK17A, MAP1B, SF3A2, TCIRG1, G6PD, TOP1, GART, MB21D2, SASS6, NOTCH3, TP53I3, IFIT1, UBE2J1, SMPD2, EMC8, S100A16, RAB11FIP1, TRIM28, ORC4, THEM6, ALDH2, PLOD3, HNRNPUL1, RRP1B, SLC4A7, POR, SACK1B, PARN, RPL31, TTC27, RASSF1, CPPED1, PLS3, CAVIN3, PKM, SQSTM1, TMEM263, PDLIM1, TRIM47, FARP1, MOSPD2, B3GLCT, SLC19A1, DNAJA4, DDX10, KIFC3, REEP6, AGFG2, ITGAV, AACS, TRMT10C, HNRNPAB, B4GALT5, RO60, RNF13, CSDE1, RCL1, BMS1, MYH9, DMXL1, RIPK4, NOL11, GAPDH, CRNKL1, NIFK, RAB5B, PUM3, TMEM259, PSD3, PLEKHO2, TIMM13, MRPS9, TRMT2B, PPP1R14C, BBC3, CHKA, MYL9, FHIP2A, WDR89, PPP3CA, NARS2, ANGEL2, SNX7, PLAUR, ADAM9, CPEB4, CAPG, GDPD1, SCAPER, TUBA1C, PHLDB1, IKBIP, ARHGAP5, MAPK3, PPM1B, SEC14L1, SSH3, DENND4C, HNRNPDL, CRYBG1, SLC75A1, S100A14, MAX, QKI, DGKQ, WDR37, NDUFAF5, ADISSP, F2RL1, GCLM, NOL10, ZNF12, SERPINE1, GTSE1, AKAP12, NCAPH2, GIT2, SLC9A7, UBE2H, HMMR, FOXO1, CYB5R3, SBF1, EPS8L2, CALU, DNAJB14, CRTAP, GALNT10, FLII, FN3K, CGGBP1, DPH2, RPRD1A, SYT1, CDCA3, RUFY2, ZWINT, ACAD10, CCT7, SNX1, ARHGEF11, NOL8, RP2, GRB10, ATP11A, ITGA2, SACK1D, ABCB6, RELL1, H2AZ1, MRPS16, HOXB8, PPA1, CAP2, LMF2, DCAF5, CBX5, STRAP, RBM4B, SEC24A, PPIC, SPPL2A, PRF1, SRPK2, NDUFS8, EIF4EBP2, PLEKHH2, CBR3, RCC1, SCD, RPL34, NDUFS2, PARP1, TANC1, CORO1B, KIAA1217, DNAJB5, TRIM68, HMGN5, ANP32A, FHL1, OTUD6B, THOP1, WDR36, CA8, ADAM10, RFC4, PRAF2, CFAP97, DPCD, RSL24D1, TSPYL1, VRK1, NDUFAF3, EPS8L1, GAN, SERPINC1, TTC33, RHOBTB3, GGA2, MYBL2, ABHD14B, NGDN, ENOSF1, SLC1A1, PLPP6, RPP14, TBL3, GLG1, FBXO4, SIRPA, ZER1, QTRT1, PLCG1, PCLAF, RUVBL2, IMP3, BLM, USP47, BAK1, MAGI1, SERINC1, ARF4, CCT2, DIMT1, GBF1, CLYBL, PARVA, ZNF646, CAV2, UAP1, TBC1D2, LAMC2, SAAL1, MRPS26, RGP1, FTSJ3, TXLNG, ZFYVE21, NUDT3, ZSWIM7, TPRKB, RFK, RHOQ, FBXO31, PRPF19, RAB23, SLC25A30, PTPN9, UTP23, PML, CORO1C, POLR1G, LBR, GTPBP3, SLC31A1, KRT36, CSRP2, MORC4, TRIM21, PTBP1, ACOT7, NOL7, CD276, VPS45, MRPS22, PBK, NCBP2AS2, EIF4A2, KRT16, SCARA3, PXMP2, ACSL5, CBLB, TINF2, NAXD, FHIP2B, NAB2, EDRF1, DLGAP5, MBTPS2, CD44, TRABD, MAP3K5, SNTB2, VMA22, KSR1, CDA, ONECUT3, DNAAF5, PCK2, FBXO44, PABIR2, PTTG1IP, MAP2, SPTAN1, IQGAP3, PALM3, FER, TIAM1, PYGB, SLC29A2, BMP2K, SUFU, PI4KA, USP40, VSNL1, SH3BP4, CLNS1A, GMPS, SEC23A, ZSCAN21, RRS1, TMEM245, CASP10, USP3, MRPS35, MMACHC, IGFBP6, NAA10, ERF, DHX33, ULBP2, TRIM44, SNRPD2, CRABP2, RCOR2, PYGL, MYO5B, SIK2, SHOC2, SGTB, CDCA2, RIOX2, ANO1, PTPRA, PUM2, EEF1AKMT1, TMPO, CHORDC1, EGFL7, ARSA, KITLG, VTI1B, THOC3, SERPINB8, RPL23, SERPINB5, PDCD2L, PDE12, MYOF, ADAM19, ATP5F1E, EVA1B, PDXP, HNRNPF, RPS13, CECR2, APEX1, ATP1B1, RPL9, DHRS1, CARM1, EIF3H, DPP7, HDAC6, COLGALT1, AP1M2, SVIP, HPS3, SLC9A6, ZNRF1, UAP1L1, TUBB2B, KDM2B, CAAP1, HAUS1, HYI, LAGE3, PM20D2, ACVR1, IDH1, SGPP1, FH, LONP1, CYB5R1, GGH, MPHOSPH6, SPATA20, STX7, GDAP1, TMED9, LGALS8, ANO10, CHD7, NCS1, AGPAT1, TIMM17A, PHC3, DYNC1H1, ITGB1, DPH1, MLXIP, H1-2, EPHB4, GABARAPL1, EEF1AKMT4-ECE2, PAM, KIF23, TNFAIP2, UBR1, SHB, EVPL, RPS6KA5, HTATIP2, GEMIN7, CD109, MSANTD2, PTGR3, UTP14A, RBM23, MARVELD3, FKBP4, THAP11, FHL2, HDHD5, POLR3A, BCAP31, SLC25A6, ELOB, RUNX3, HOOK3, MAGT1, GJC1, MIF, RPL12, DUT, ATP5IF1, HLA-B, NAF1, RPL3, CACHD1, TNIK, PDPK1, PATZ1, LRRFIP2, GBE1, RPS3, GAS2L3, ITM2C, PPP1R18, PCGF2, SFXN3, MRPL52, EOGT, WDFY3, RPL13, VAMP4, MGST1, GRPEL1, SNX3, CRIP1, MCM6, DAB2IP, PGAM5, ENPP1, INPP1, RRAS, GNL3, GPRC5A, SYVN1, SOCS6, CFAP298, EXOC6B, TAF1C, TXNL4A, RPL7L1, SELENOK, PRKCD, DKK1, LYRM7, RAB20, HNF4A, PRKAA1, DENND5B, DDX39B, DNAJC13, CNBP, TRAPPC14, ARHGEF40, MECR, NDUFA8, POLR3B, TSEN2, BLVRA, MXRA7, RPL5, HCFC1, SMCHD1, PPFIBP1, GPHN, FAM171A2, CIBAR1, NES, RPL10, GPX8, RAB3GAP1, RABGGTB, ATP5ME, EHBP1L1, ANXA5, MPP7, ISG15, FZD6, TIA1, LRRC42, CISD1, LSM12, ACAP2, PCBP4, USP7, BCLAF1, KANK2, ZBTB43, NQO1, NOM1, EPHB2, PRKACB, ASF1A, SDF2, ARHGEF3, RPS6KA3, CYB5B, PDP1, TRIP13, PPP1R2, HMCES, RNF185, FANCE, NAA15, PDZD11, TNS3, SLC1A5, TM4SF18, CHMP2B, EMC3, MARS2, SLC17A5, EEF1A1, RPAIN, BCL2L2, HTATSF1, IPO11, SMURF2, PUS3, STOML2, PDCL3, POLB, ARFGAP3, IVNS1ABP, SLC25A40, GGCT, CBR4, PRKCA, PDCD5, ARPIN-AP3S2, PGM2, ZBTB39, TGOLN2, PAPSS2, CGNL1, ACAP3, PPP2R1B, TRMT11, POLR3G, NTHL1, EHBP1, APOBEC3F, OTULINL, PRMT3, ANO6, BZW2, LLGL2, ALKBH2, NME1, CDC45, CANT1, EXOSC2, PACSIN2, CCDC47, DDX21, EML4, MAP2K3, H1-0, PLEKHF2, NLE1, GIT1, TRIB1, FBXW9, PTGR1, C2CD4C, RPS16, LETM1, MCAT, SVIL, PEBP1, COA5, HADHA, HELZ2, SRGAP1, RPL28, TKFC, NAT14, PACS1, GPN3, NAT10, SPECC1L, CLDN7, SLC12A9, AGA, PDS5A, PARP14, TANK, RAC2, CCDC86, PRMT2, BRIX1, NCEH1, RPL4, ERBIN, HARS2, CAMK1D, PPME1, VPS13B, CEP350, GFPT1, PAPSS1, KLF4, SPTLC2, CEMIP2, SSBP1, RBM42, CPT1A, COG3, TIMP2, THAP4, NDUFA3, EHD2, NIPSNAP1, CLIC3, CLN5, CDC42BPA, ABT1, PIP4P1, AJUBA, DFFB, CAP1, CHDH, MRRF, CYP4F22, ORC2, EHHADH, ABLIM3, PLG, F3, MYO1C, CERS5, MAP2K2, WDR46, CUL9, NGFR, TMEM51, LMNA, OTUD5, DDX52, ARAP3, FLNA, RNF170, EMC1, MAGED2, BLOC1S4, GTF2H5, CCDC9B, SRRM1, SNCG, HLA-E, PHF1, BOP1, JADE1, ABHD11, CASP3, CASP7, SNX21, DPYSL4, MAOB, PPFIA1, ALAD, SLC25A20, LIMS1, PCYOX1, POLR1E, NCAPD3, ZSWIM8, FAS, C19orf33, MYADM, RPF1, RPF2, DDX49, MLX, TOMM34, JUN, MPHOSPH10, FAM107B, MYL12A, HNRNPR, NDUFA5, MRPL47, RIOK3, ATP13A2, NDUFAF2, FRA10AC1, ADGRE5, BUD23, H2AC21, SLX9, YLPM1, SERPINE2, FABP5, CLASP1, CSRP1, CLPX, MID1, RBPMS, PLEKHA2, SCAMP2, PFN2, AP4B1, CUL4B, EXOSC1, ZCCHC9, PERP, CDC42EP2, LMAN2, SCRN2, PASK, ASAH1, GRWD1, CYP24A1, SDHC, PHGDH, DNAJC5, MDH2, MAGEB1, UBTD1, GON7, LZTS2, NCAPG2, PUM1, PWP2, FAM168A, BNIP2, RPL18, FOSL1, RAD18, AXL, UBR3, NCAM2, PPAN, PISD, DCAF16, GPAT3, MRPL39, KANK1, STAU2, PGM2L1, VASP, CERS6, CYTH1, AIFM2, SDHAF3, SELENOS, PARD3, WIPI1, ARL1, LEPROT, NSUN4, JCAD, UBE3A, DFFA, CLIC4, AP1S2, PTPN12, PPP2R2A, CUEDC1, KRT82, SFXN4, OAS3, RB1, IMPDH2, SENP3, IFT25, FGFR4, PRRG1, IPO4, PTCD2, RBL2, TAOK1, NOP16, FCF1, GNPDA1, TBC1D17, BCAM, SAV1, EXOC7, ZFAND3, EPB41L5, ZNF460, LYAR, EMC2, ALG11, ADD1, LRRC8A, TSPAN13, ZDHHC6, TYMP, ANXA6, UBE2D1, TIMCC, ADA, ITPRID2, DNAJB4, CRIP2, SLC23A2, AHR, ECE1, PHF2, UBASH3B, CMSS1, STK38, TAP2, SERPINB1, RUNX1, RBM3, DNAAF2, WDR75, MTAP, TMEM65, PDLIM3, TES, NDUFAF7, CCNB2, SH3KBP1, ARPP19, RBM38, HMGXB3, HSD17B11, CENPI, SORT1, CCT5, SLC38A2, LAMP2, GZF1, PHLDB2, NFIA, NPTN, CHLSN, MDN1, MICA, RPP25L, MARF1, CTDSPL, OSGEPL1, EPHA2, HYCC1, SNRPA, PEA15, FGF2, AHNAK, TMED8, ABLIM1, SPDL1, SLC39A14, SCD5, AATF, OR1M1, PRCC, TAGLN2, CRACR2A, PTGFRN, MRI1, SH3BGRL3, NIPSNAP3A, GMIP, STARD10, RBM26, CAPN1, PALLD, DDX19B, NCAPH, UBE2C, VWDE, TUFM, A1BG, RPS5, RIC1, LMAN2L, MRPS27, HEATR1, SFN, VSIR, PPP1R13L, CSPG4, NFKB2, NEK1, LAPTM4A, ALDH5A1, GALK2, PDE5A, COL13A1, RACGAP1, TRMT61B, SEMA3B, SLC67A1, ANKRD52, LDLRAP1, ZFYVE16, S100A10, ORC3, SSNA1, GOSR2, PSAT1, LAS1L, IMPA1, DDA1, HLA-A, POGLUT3, BCL2L1, POLR3H, METTL8, RNF181, CHAC2, UTP11, CTNND1, C1orf226, FLNB, HGH1, CALCOCO2, PSME1, TSEN54, TARS2, CENPT, ACSL1, SDC1, PRR11, SUN2, ANLN, ACOT13, STX12, DCAF1, LPIN3, TIMM8A, LPGAT1, PPP2CA, EPS8, TSR1, LRCH4, UTP3, PFKM, EEF1A2, TNS1, SELENOO, ETFA, PHLPP2, ITGB5, NOC2L, RBX1, ABCF2, TBC1D5, NSUN6, OVCA2, GALNT7, SUPT16H, PTGR2, CDH3, ASPM, ITGA5, EXOSC6, HSPD1, CCDC88A, FOXC1, UTP4, NUMB, DMTN, LACTB2, RAB27A, ZC3H15, CLUH, HS1BP3, MSX1, MMP14, DNTTIP2, AAK1, THNSL1, B3GNT2, TEX10, EFCAB14, RPS3A, ORMDL2, DRG1, SUMF2, PPAT, INTS14, SUGP2, SNTB1, KIF13B, ATF6, LRRFIP1, RPL37A, RPS4X, SRP19, MISP3, MAT2B, FBRS, ATIC, IGF2R, RETSAT, METTL18, MPZL1, POLR3E, STIM1, TRAM2, TERF2IP, RBMXL1, PIK3AP1, PSMB9, SSRP1, MARCKSL1, PXMP4, SLC5A6, RAD23B, TRIM2, MALT1, SH3BGRL, DPM3, WDR18, STK4, CCND3, VPS13C, MTMR10, TRAP1, FERMT1, DAAM1, ACAT1, STK39, NEIL2, CEP97, RMP64, LIN54, SLC25A22, MICAL2, FRAS1, PSME3, WDR4, AP3S1, ODC1, NIBAN1, DDX46, RSL1D1, FAM114A1, GM2A, PPL, NAGK, NAV3, CTH, IFI35, SUSD2, RNF220, BANF1, IGSF3, IRGQ, SAMD4A, LPCAT2, KRTCAP3, CKS1B, KIRREL1, CYB5A, CCDC124, MMAA, NIT1, NUDT16L1, CCDC25, ACOT9, BAZ1A, MOSPD1, DBI, NFATC2, MBOAT1, PPM1G, DCUN1D5, GOT1, SERPINH1, GNG7, ERLEC1, DNAJC3, NDUFAB1, SULT1A1, UVSSA, URB2, WDR1, PARP12, CIT, NUF2, PHACTR2, PLCD3, GSDME, WDR12, LRWD1, OSBPL3, PRNP, USP42, MRPL13, TACC3, SGK3, OPTN, PDCD4, SSB, PPA2, GFOD2, ESAM, PLCB3, CDC20, DCTPP1, NDRG2, MTUS1, ALDH4A1, MRPS6, APOBEC3C, AP1S3, STX4, LZTFL1, PON2, ZFPL1, RPL24, STXBP5, EFHD2, OSGEP, SOX9, ASB9, OXCT1, EXOSC9, UBXN2B, HIF1AN, MIX23, LAMB1, MRPL51, CORO2A, ARHGEF10, C8orf33, CBX6, SLC7A1, POLR1C, HYPK, HUWE1, PES1, BPNT2, SLC6A6, ZNF444, EIF4H, RAP1GAP2, RIGI, RAD54L2, CAPN7, ZDHHC5, ITGB4, POLR2H, TERF2, UBE3D, ZNF845, ALG2, NOL6, MRPL12, SHCBP1, UNC13D, BCCIP, LTA4H, RILPL1, SMARCA1, SUCLG2, NIT2, ENPP4, CDC42, HSPB8, MID1IP1, FUCA1, DDX24, KIF20A, ARHGAP29, CLU, ITPRIP, PCYT2, MUTYH, IMPA2, GPX1, ABCC2, GSR, SLC2A3, CDC42BPB, ALDH3B1, SGMS2, GPR107, NDUFA13, MRPL1, TIGAR, CD151, MYH10, MRPL30, FASTKD2, HOMER1, H3-7, AHCY, PTGES2, C1QBP, S100A11, LASP1, RRP9, TOR4A, RPS6KB2, RSU1, GLCE, HOXB7, PRXL2A, CCNB1, ZBTB10, CCT4, ANKRD10, NEK6, UPP1, PTPRS, INAVA, DCXR, LIMD2, IL18, PXYLP1, TRDMT1, ANP32B, GEMIN8, THADA, IRS1, FSAF1, PI4KB, MICAL1, RIDA, GRHL1, VPS37B, ATP5PO, SORD, FXN, CRAT, AGPAT2, SLC12A4, SNX9, PRMT1, MICALL2, CYP51A1, ARHGEF17, NSFL1C, ALDH1A3, SUMF1, LGALS1, LSM11, CHP1, NBDY, BLVRB
Column: 41467_2022_29309_MOESM8_ESM.xlsx-PUM1_KO_CHANGED_protein_KEGG-Unnamed_1
Caption: of gene expression changes at the mRNA and protein levels for Pum1 knockout is 0.69**5**  Supplementary Data 5

Genes (693): MEAK7, RPS6KC1, PLAUR, BAK1, PPP2R1B, NCAPD2, SORD, SERPINA1, IQGAP3, ALDH5A1, TGM2, F3, H3-7, KRT18, CLASP1, FTL, BANF1, PTGR1, SCRN2, PROM1, ARHGAP5, ARHGAP18, ITGB5, RPS6KA3, POLR3G, ANXA6, GANAB, TRDMT1, ATP5PO, RAVER1, CHMP2B, SAV1, TMEM205, CEP44, TGFB1I1, STAU1, STIM1, SLC20A2, AFAP1, HMMR, RPS6, GJC1, NDFIP1, SLC1A3, CYB5B, OVCA2, CAVIN3, RTL8C, LZIC, RAB25, RPL34, OPTN, MOSPD1, SDC1, PGM2L1, SAMD4A, KLHL27, ANXA3, MAP2, FHL1, TNFRSF21, NDFIP2, IFI35, SLC4A2, RAB3B, SH3BP4, ODC1, ZYX, H6PD, ECE1, ANO1, PIK3AP1, H2AX, PTMS, EMC4, MFGE8, NPEPL1, SGO2, USP47, FAM199X, CHORDC1, PARP12, EHD2, MYL6, HMGN2, KDM2B, USP3, SLC19A2, C1orf226, SUFU, G6PD, KLHL20, CNN2, UBXN2B, ARPP19, PCLAF, PCGF2, PPP4R3B, PDS5A, SERPINE1, RBM38, NCAPG, CSTB, CSPG4, MSH2, CLYBL, TRIM65, AMN1, TMEM65, PARD3, CORO1A, GM2A, LAMC2, GSR, DKK1, STEAP1, SEC11C, NES, TNS3, RAB11A, SLC1A5, S100A14, TUBB2A, SCD, AKR1C3, H1-2, CARHSP1, MED9, ASB9, TOM1L2, SLC7A11, NIBAN1, CAP2, ARHGEF17, HIF1AN, AHNAK, PLD1, HOXB9, MACROD1, GALK1, DENND5B, LASP1, MAOB, ACAA2, THADA, ANXA1, PDLIM5, MAPK9, ZCCHC8, RP2, PARP9, NTSR1, THEM6, TAF1C, RBM23, SYNE4, LRRFIP1, MYADM, NEBL, RFK, HNF4A, RHBDD1, FAM110C, PPFIBP1, ADD1, KRT5, DDX46, ACADVL, SGTB, GINS2, RIDA, NUMBL, HNRNPA3, NGFR, WDR12, SLC29A2, SEMA7A, FLNC, ACTN1, DAB2IP, KANK1, PSRC1, HJURP, MBP, CCDC82, CTDSPL, PXMP2, SERPINB1, FER, ZC3H8, ITGA2, SERINC1, NAV3, CHST14, SIK2, RPL24, ASRGL1, B4GALT5, CRIP2, CHCHD2, LIN54, TNIK, ELFN2, MSX1, TPM3, ATG3, VASP, THAP11, FHIP2A, CDH3, MKI67, CUEDC1, ACAP3, SERPINA5, STMN1, FSCN1, CDC42BPA, IFIT1, AIFM2, DOCK5, CDK5RAP3, SHC1, HSPG2, LGALS1, MLLT6, RFLNB, APBB1, ZSCAN21, ISCA2, MGAT4B, XRCC4, ZC3H13, EML4, DYM, CENPF, RPL10, ASNS, SLC2A3, TXLNG, NIT1, TLCD1, PPP1R14C, CDC25C, SPAG1, NQO1, RRBP1, STK4, HSBP1, KLF4, MSH6, GAPDH, HSPH1, AGGF1, SESN2, RAB3IP, RNF130, NUCB2, PLEC, BLVRB, FEM1B, STK10, C18orf21, MYO1C, SSBP3, BPNT2, LLGL2, PARVA, PUM2, ERCC4, BBC3, OGDHL, MICAL1, STK17A, EMC3, CCDC9B, DCLK2, F5, FBRSL1, RPL15, WDR62, SDHA, CPT1A, PHACTR2, BPTF, UAP1, U2AF1, RUNX1, SUV39H2, DUSP6, TIAM1, MRTFB, PRR11, EIF2AK4, CACHD1, ZWINT, ARPIN-AP3S2, CDA, RPL27, FBXO2, NAP1L1, CLIP2, TBC1D2, CCDC32, CENATAC, PTRH1, C2CD4C, DBNL, DIAPH3, SMC4, CLIC4, MSMO1, PERP, NME1, NDRG2, FOSL1, ARHGEF40, S100A16, CLDN4, L1CAM, PC, INCENP, TMEM51, CAPN6, SOD1, ACSL5, MYOF, GINS3, CRK, TESC, GDA, CXXC5, FAM107B, LMO7, ANXA11, SIMC1, PDE5A, CTSV, SSR1, WWOX, KCTD9, KRT82, ADAM19, CRYBG1, RPS23, S100A10, ANLN, METTL18, AMMECR1, NTAN1, SPTBN1, GLI2, PPP2CA, DNMT3B, S100A4, CIT, BCAP31, TK1, UGDH, NFATC2, ARFGAP3, MYBL2, WIPI1, POLR3H, UBE2L6, EIF4H, CEMIP2, INPP1, CEP97, GLS, VHL, AP1M2, HMGN5, AKR1A1, CHKA, DTL, BCAM, BIRC5, ALDH4A1, UPP1, ARHGEF10, REEP6, SDHC, ARHGEF3, ATG2A, NR2F1, NCAM2, SHROOM2, GART, PALM3, SAMD9, RABL2A, CAMK1, CCDC59, GPRC5A, ALCAM, CLDN7, CYP24A1, MRC2, ATL3, FN3K, NUB1, SLC44A2, CDCA3, PRKCA, DPYSL2, CTNND1, DNAJB14, DDX39A, SNX16, EVA1B, PPME1, COA5, NFIX, CCNB1, UQCC6, RBPMS, STK39, ZSWIM7, SOAT1, COL13A1, TMC6, ATP2C1, NBDY, VSNL1, HOXB7, JCAD, TRIB1, GNE, CHMP4C, KANK2, ZNF516, PRNP, PPP1R2, RAP2A, RSL1D1, AKAP17A, RBP1, RAB43, YLPM1, LAPTM4A, NUDT16, TANK, CLUH, RO60, AGPAT2, TWSG1, RPL10A, MRPL52, EPHA1, CLIC3, HMGN1, SLC4A7, ROCK2, TRIM44, KRT1, PRF1, CA13, TMEM106C, HDHD2, PPP1R18, TSTD2, CUL4B, MICA, ERAP1, TXN2, LAMTOR5, TRIM28, APC, MIF, CGNL1, UBASH3B, SDHB, DUS1L, FZD6, DCUN1D3, CRYBG3, POLE4, NSFL1C, UBE2H, RNF141, CPNE2, KIF20A, ARRB1, CRAT, H1-0, NCAPH2, YAE1, ABHD17C, SYNE3, LAMB1, C12orf57, SRGAP1, ARL4C, GSTT2, RREB1, GABARAPL1, COX6B1, TEPSIN, PSME1, FLG2, TTC39B, ATP5F1E, MAP1B, NCAPH, SUSD2, CLTA, TRUB1, TAF4B, SCAF11, MARVELD3, LIMD2, ANK3, DBI, HSPB8, MAT2A, BPGM, PARP14, TXNDC17, ADD3, CECR2, TBC1D13, HYCC1, IKBKG, SRP19, LRRC42, NT5E, TAF1B, CYP4F22, SRPRA, SNX21, NFIA, IRS1, ANP32B, MYL9, FKBP9, KRTCAP3, PLEKHA2, URGCP, ASPH, PALM, MDM4, POLR1A, PDLIM3, NT5C2, CLU, H2AC21, C4orf33, GGA3, SLC20A1, GSDME, ZFYVE21, SLC2A1, PGM2, MLPH, DPYSL5, CNIH4, BCL2L2, CBR3, ALDH2, BLOC1S2, MTUS1, CKAP2L, IFT25, ESCO1, PABPC4, THEMIS2, MEX3C, SIRT7, CCND3, SDCBP, ZNF185, POGLUT3, IKBIP, RPS3, CUTC, GINS1, RPL37A, HNRNPR, NAAA, S100A11, PLAA, SLC39A14, NAT14, NIPSNAP1, TPPP, KIF4A, PRKAG2, PHLDB1, ABCC2, NIPSNAP3A, UAP1L1, STING1, LRRC8A, GDPD1, CDK6, VSIR, NCOR1, TRAM2, KRT16, JUNB, ROCK1, CAAP1, CMTR1, GCAT, FRAS1, MBOAT2, SHCBP1, TM4SF18, ZDHHC6, PAM, TPX2, ITM2C, TRIM47, TGOLN2, SERPINH1, GRHL1, AASS, NANS, SLC39A7, H1-4, BLVRA, CHDH, CYP2S1, KDM3B, PEA15, CYBRD1, HDAC2, GTSE1, PRMT2, CHMP1A, EPHX1, HS6ST2, GINS4, IFT54, ST14, HNRNPA1, ZFP36L2, RBMS2, PSMB10, MAGEB1, RAB3A, IQGAP2, PDLIM2, ACBD7, RFX3, FMR1, CD82, SORT1, PEAK1, RHOQ, LTA4H, PXMP4, DLGAP5, SLC25A20, RBL2, BLM, AAK1, SERPINB5, CLIC1, PRPF4, ANKRD13A, PRAF2, SLC6A6, SGSH, GMIP, CD44, OAS3, PLEKHO2, BCL2L12, CCM2, EPB41L5, LMAN2L, CRIM1, TUBB2B, LMBRD1, TRIM72, NF2, FHOD1, CTBP2, BRCA2, NHS, LARS1, MYO5C, DTX3L, RCC2, GPX8, MCRIP1, STXBP1, LONP2, EBAG9, DMTN, OSMR, ONECUT3
Column: 41467_2022_29309_MOESM8_ESM.xlsx-PUM2_KO_CHANGED_protein_KEGG-Unnamed_1
Caption: of gene expression changes at the mRNA and protein levels for Pum1 knockout is 0.69**5**  Supplementary Data 5

Genes (691): GANAB, MARVELD3, PTMS, TRIM72, FAM107B, LASP1, RHOQ, CLUH, ASPH, CLASP1, CRAT, PXMP2, NDFIP2, AAK1, NPEPL1, PLEC, LRRFIP1, ALDH4A1, KRTCAP3, STK10, SLC1A3, RHBDD1, SGO2, ALDH2, MYOF, HSBP1, DAB2IP, H1-4, U2AF1, EMC4, LIN54, S100A4, GM2A, CRIM1, SOD1, ST14, ARHGEF10, PRKAG2, ZNF185, ELFN2, VSNL1, EPHA1, PLEKHO2, FOSL1, GJC1, NHS, ARL4C, UPP1, DBNL, RPS6KC1, CLIC3, PRKCA, MYO5C, EIF2AK4, CHCHD2, GLI2, TWSG1, SESN2, PARP9, OPTN, MDM4, DCLK2, BPNT2, PCLAF, AMN1, GALK1, KRT16, ITGB5, RIDA, NANS, KIF4A, APC, SORD, WWOX, PGM2L1, ARRB1, DMTN, SLC39A7, SYNE4, CCDC59, NCOR1, NQO1, SRPRA, ANLN, MYADM, SAV1, ZFP36L2, SIK2, ALCAM, SRGAP1, TNIK, CRYBG3, F3, THEMIS2, SERPINA5, PRAF2, CLYBL, ARPP19, MED9, RCC2, SLC1A5, NTSR1, SLC6A6, FN3K, KLHL20, PDLIM3, TMEM51, FRAS1, PPP1R14C, TPX2, RAB3B, PEAK1, CYB5B, ANKRD13A, SAMD4A, AKR1C3, SLC7A11, NR2F1, THEM6, HOXB9, XRCC4, DLGAP5, HOXB7, G6PD, MBP, SLC19A2, H6PD, CCND3, CACHD1, PLAUR, MAPK9, IFT54, RPS3, SHC1, ROCK2, RPL27, HSPH1, ACAP3, RO60, RAP2A, GPRC5A, OVCA2, KRT82, RNF130, TXLNG, THAP11, CDH3, RPS23, MLLT6, TGM2, ERAP1, CNIH4, HMGN1, SERPINB1, PSMB10, CBR3, GABARAPL1, VSIR, KANK2, SMC4, SLC4A2, KLHL27, SERPINE1, PHACTR2, NAAA, SPAG1, ANXA6, EMC3, PUM2, PARP12, ARHGEF17, NSFL1C, URGCP, INCENP, SIRT7, SEC11C, DPYSL2, SSBP3, CCDC32, CNN2, IQGAP3, RBM23, CAVIN3, PLEKHA2, CXXC5, CEP97, SRP19, BPGM, FTL, LAPTM4A, PARVA, STK4, MTUS1, FER, SGTB, ODC1, NDRG2, LONP2, CHKA, PDLIM2, TRDMT1, CECR2, ATL3, TUBB2B, GDA, AHNAK, MAP1B, BLOC1S2, REEP6, NFATC2, AP1M2, USP3, DNAJB14, C1orf226, UBE2H, ANXA11, ZSWIM7, SLC20A1, CLIC1, TRIM28, LIMD2, ANXA1, POLR1A, CA13, BPTF, INPP1, TOM1L2, CKAP2L, MACROD1, CAPN6, TMEM106C, TSTD2, RAB11A, GDPD1, TESC, CGNL1, PIK3AP1, BLM, CTBP2, TTC39B, GLS, HNF4A, PRF1, IFI35, C4orf33, WDR12, ERCC4, MKI67, FHL1, TMEM65, NFIX, CAP2, LMBRD1, MRTFB, CHMP2B, RTL8C, GSR, GPX8, RBMS2, OGDHL, RUNX1, SOAT1, CENATAC, POGLUT3, COA5, LGALS1, ARHGEF3, UBASH3B, STMN1, ISCA2, NUB1, RBP1, CLDN7, RNF141, GGA3, LAMTOR5, OSMR, CDC42BPA, TNFRSF21, MYO1C, FAM110C, ROCK1, AFAP1, CYBRD1, HMGN5, NUDT16, MYL6, H2AC21, CCDC82, APBB1, GINS4, IKBIP, TBC1D13, TXN2, TRIM65, CDC25C, BCAP31, MEAK7, FAM199X, PPP2CA, SERPINA1, PALM, C18orf21, MRC2, HMGN2, SIMC1, TPPP, ACADVL, WDR62, HDHD2, RBM38, H3-7, CRK, GSDME, MAP2, BANF1, PSRC1, ATP2C1, ABCC2, PROM1, BCL2L2, STXBP1, LRRC42, NIBAN1, MYBL2, NDFIP1, ANK3, MICA, H2AX, DOCK5, RPL15, NT5E, EPHX1, RFLNB, CUTC, MAOB, S100A10, ATP5F1E, UQCC6, FZD6, STK39, NAT14, STAU1, ZWINT, PRPF4, CIT, BIRC5, CMTR1, RPL37A, MFGE8, SORT1, DBI, FKBP9, LARS1, HS6ST2, MSMO1, RAB25, FHOD1, ASRGL1, ANP32B, JUNB, CAAP1, DENND5B, NCAPH, SHROOM2, TM4SF18, PPP1R18, NCAPG, GNE, PLAA, GTSE1, ZSCAN21, SDC1, PARP14, GART, CHDH, LAMC2, RAB43, CTNND1, KLF4, NCAPH2, DUSP6, PCGF2, NCAM2, ANXA3, UAP1L1, NIPSNAP3A, GINS2, H1-0, TLCD1, NF2, TRUB1, FLG2, CENPF, ALDH5A1, CEP44, DCUN1D3, SUFU, LMO7, SPTBN1, RFX3, SDCBP, ASNS, PARD3, POLR3H, STK17A, ADD3, MSH6, RAB3IP, ACSL5, ANO1, PHLDB1, KRT5, LMAN2L, CHMP4C, SCD, PRNP, DTX3L, TRIM44, VASP, ACTN1, GMIP, ATP5PO, PDLIM5, CUL4B, TAF1B, SHCBP1, IQGAP2, KDM3B, AKR1A1, ARPIN-AP3S2, NFIA, C2CD4C, POLE4, MAGEB1, ARHGAP18, ITGA2, CD82, RPL10, DDX39A, RPL10A, PABPC4, MOSPD1, MRPL52, IFT25, SLC44A2, SAMD9, S100A11, TRAM2, CARHSP1, KRT18, CLU, CYP2S1, SERINC1, FBXO2, CDK5RAP3, HSPG2, IRS1, AGGF1, TEPSIN, TIAM1, ZCCHC8, MSX1, TGOLN2, METTL18, CLIP2, CSPG4, RSL1D1, SCAF11, BAK1, RPL34, AKAP17A, HNRNPA3, PXMP4, DKK1, EVA1B, HMMR, FSCN1, PSME1, MSH2, ESCO1, BRCA2, ZFYVE21, RREB1, ZC3H13, ITM2C, RABL2A, CLTA, TRIB1, ZYX, SLC2A3, NME1, RRBP1, NGFR, ZDHHC6, JCAD, RPS6, TGFB1I1, ACBD7, ARHGAP5, S100A16, KCTD9, MGAT4B, VHL, DIAPH3, PTGR1, MEX3C, CTDSPL, WIPI1, PALM3, FHIP2A, MLPH, GCAT, SUSD2, CAMK1, ATG3, CHORDC1, LRRC8A, KANK1, EHD2, CORO1A, TK1, TNS3, DYM, HNRNPA1, MICAL1, SYNE3, NUCB2, UGDH, TUBB2A, MYL9, SSR1, COL13A1, GRHL1, RBL2, TMEM205, NTAN1, PRR11, AGPAT2, H1-2, TANK, BLVRB, SLC2A1, IKBKG, AASS, CHMP1A, UBE2L6, PPME1, PPP4R3B, HYCC1, TRIM47, NEBL, ACAA2, TPM3, DDX46, PPFIBP1, GINS1, PEA15, TMC6, STIM1, RFK, KDM2B, F5, SERPINB5, SLC39A14, CTSV, BLVRA, GSTT2, B4GALT5, CDA, RAB3A, MBOAT2, NAV3, BCAM, CYP24A1, CDK6, LTA4H, KIF20A, FMR1, AIFM2, SDHB, HIF1AN, YLPM1, COX6B1, SNX21, BCL2L12, LZIC, SH3BP4, MAT2A, SEMA7A, KRT1, CCM2, GINS3, SLC29A2, PTRH1, ONECUT3, GAPDH, ARFGAP3, PRMT2, TBC1D2, CSTB, ABHD17C, SUV39H2, CLIC4, PAM, NT5C2, OAS3, CYP4F22, ADAM19, CUEDC1, ECE1, S100A14, EML4, CCDC9B, TAF4B, ATG2A, FLNC, HJURP, NIPSNAP1, POLR3G, DPYSL5, LAMB1, NAP1L1, STEAP1, SLC25A20, SGSH, ADD1, FBRSL1, HSPB8, DTL, PDE5A, SCRN2, MCRIP1, SLC20A2, THADA, EIF4H, C12orf57, EBAG9, ZC3H8, UBXN2B, NES, ZNF516, PGM2, NIT1, PDS5A, CDCA3, SLC4A7, LLGL2, YAE1, EPB41L5, ARHGEF40, DNMT3B, CRIP2, AMMECR1, CPT1A, DUS1L, BBC3, NUMBL, RPL24, CPNE2, SDHC, UAP1, CD44, SDHA, TXNDC17, TAF1C, RP2, CCNB1, L1CAM, PC, RPS6KA3, HNRNPR, PPP1R2, PLD1, ASB9, SNX16, PPP2R1B, CLDN4, HDAC2, STING1, SERPINH1, IFIT1, USP47, NCAPD2, CEMIP2, PERP, MIF, CHST14, FEM1B, RBPMS, RAVER1
Column: 41467_2022_29309_MOESM7_ESM.xlsx-Sheet1-Supplementary_Data_4_Proteins_differentailly_expressed_in_Pum2-_-_HCT116_cells
Caption: because its data are nonlinearly compressed; Fig. 3c, d and Supplementary Data 3 and **4**  Supplementary Data 4

Paper: PMC8956581 (part 2 of 4)
